Paper: PMC9976212
Gene lists read by software from the paper's tables and supplementary files (Rummagene). Names were converted to human gene symbols, whatever the organism studied; row order is not kept.

Column: mmc2.docx-0-Genes
Caption: Multimedia component 2
Genes (6): GAPDH, KIF27, MARK1, NRAS, PPP2R2D, SMARCE1
